Paper: PMC10024148
Gene lists read by software from the paper's tables and supplementary files (Rummagene). Names were converted to human gene symbols, whatever the organism studied; row order is not kept.

Column: mmc6.xlsx-Sheet1-Supplementary_table_6_Motif_analysis_of_DARs
Caption: Supplementary materials
Genes (116): MEIS1, POU2F3, LMX1B, MSX2, HOXC8, EN2, NFAT5, FOXC2, MIXL1, MEOX2, LBX2, HOXD8, PRDM4, POU2F2, HOXA7, HAND2, EVX1, LHX2, NKX6-2, PAX4, FOXC1, PRRX2, VAX2, MEOX1, HOXB3, HESX1, POU5F1, SRY, HOXA10, GSX2, EN1, PHOX2A, SHOX, NEUROD2, EMX2, CEBPA, TGIF2LY, HOXD4, HOXA1, EMX1, HOXB13, MEIS3, ESX1, PHOX2B, MSX1, GSX1, HOXA4, TWIST1, MNX1, FOXP3, HNF1A, OLIG3, LIN54, PDX1, HOXB4, PRRX1, OLIG2, NFATC3, DLX5, LHX5, FOXL1, HLTF, OLIG1, HNF1B, POU2F1, DLX6, HOXA2, HOXB8, VAX1, ISX, NEUROG2, NOTO, FOXI1, FOXA1, HOXC4, NFATC1, GBX2, HOXD3, POU3F2, BARX1, POU3F4, EVX2, NEUROD1, LHX1, VSX2, ARGFX, POU6F1, NFIL3, POU3F1, POU1F1, HOXB5, FOXO6, FOXO4, BARX2, POU5F1B, FOXP2, DRGX, ALX3, NFATC2, MSGN1, NKX6-1, HOXA6, POU4F1, RAX2, FOXD2, POU4F3, BSX, HOXB6, HOXB2, UNCX, TLX2, POU3F3, VSX1, RAX, NFATC4, ATOH7

Column: mmc6.xlsx-Sheet1-Unnamed_10
Caption: Supplementary materials
Genes (40): SP1, SP9, YY2, TFAP2B, TFDP1, ZNF460, E2F6, MAZ, KLF4, KLF11, SP4, HES2, EGR1, ZNF740, KLF2, SP3, SP8, KLF5, CTCF, NR3C2, KLF3, HINFP, HES1, KLF6, TFAP2E, CTCFL, ZNF148, ZIC4, ZIC5, NR3C1, PLAGL2, THAP1, ZBTB33, ZBTB14, TCFL5, NRF1, KLF16, KLF15, KLF14, TFAP2C
